Paper: PMC11112908
Gene lists read by software from the paper's tables and supplementary files (Rummagene). Names were converted to human gene symbols, whatever the organism studied; row order is not kept.

Column: 12896_2024_Article_858.nxml-Table_1-Abbreviated_name
Genes (5): SP1, SP2, SP3, SP4, SP5
